Gene lists read by software from the paper's tables and supplementary files (Rummagene). Names were converted to human gene symbols, whatever the organism studied; row order is not kept.

Genes (14): DUSP1, PTP4A1, PTP4A3, PTPN1, PTPN12, PTPN13, PTPN6, PTPN9, PTPRD, PTPRF, PTPRH, PTPRO, PTPRS, PTPRT
Column: cancers-10-00082.nxml--PTPs
Caption: such as PTPRD, PTPRO, PTPN12, PTPN13 and DUSP1, is reduced due to epigenetic silencing (**Table 2**)  The mechanisms responsible for regulation of PTPs in HCCPTPRDPTPRFPTPRHPTPROPTPRSPTPRTPTP1BSHP-1PTPN9SHP-2PTPN12PTPN13PRL-1PRL-3DUSP1

Paper: PMC5876657
